Gene lists read by software from the paper's tables and supplementary files (Rummagene). Names were converted to human gene symbols, whatever the organism studied; row order is not kept.

Genes (15): LATS1, YAP1, YWHAB, AMOTL2, STK4, LATS2, WWTR1, WWC1, TJP2, AMOT, DVL2, SAV1, WWC3, TJP1, AMOTL1
Column: 41467_2025_61795_MOESM1_ESM.pdf-0-Unnamed_0

Genes (7): CCN2, FN1, CDH1, HPRT1, LOX, CCN4, SFTPC
Column: 41467_2025_61795_MOESM1_ESM.pdf-5-Unnamed_0

Genes (6): CCN2, SFTPC, CCN4, FN1, CDH1, LOX
Column: 41467_2025_61795_MOESM4_ESM.xlsx-Fig7f-A

Paper: PMC12318044
